Paper: PMC12570635
Source: Rummagene, which extracts columns of genes from supplementary tables. Genes are given as human symbols even where the study used another organism, and not in the table's order.

Column: 11658_2025_Article_807.nxml-Table_1-Gene
Genes (7): MRC1, GAPDH, IL4, IL10, IL6, FGF21, CD86
